Paper: PMC7162336
Gene lists read by software from the paper's tables and supplementary files (Rummagene). Names were converted to human gene symbols, whatever the organism studied; row order is not kept.

Column: CPSC-42-4A131.nxml--Gene
Genes (16): G6PD, CYP2B6, AFP, CYP2E1, CYP3A4, CYP2D6, CYP1A2, ALB, CYP2C19, UGT1A1, SLCO1B1, CYP2C9, GAPDH, TAT, SEC14L2, CD81
